Paper: PMC9458911
Gene lists read by software from the paper's tables and supplementary files (Rummagene). Names were converted to human gene symbols, whatever the organism studied; row order is not kept.

Column: fendo-13-964103.nxml--HATs_and_HDACs
Caption: Histone acetylation is regulated by HATs and HDACs ( **Table 2**)  Histone acetyltransferases, histone deacetylases, and their roles in the occurrence and development of osteoporosisKAT2A (GCN5)KAT2B (PCAF)CBP/p300HDAC1HDAC2HDAC3HDAC4HDAC5HDAC6HDAC7HDAC8HDAC11
Genes (9): HDAC1 HDAC11 HDAC2 HDAC3 HDAC4 HDAC5 HDAC6 HDAC7 HDAC8
